Paper: PMC10054491
Source: Rummagene, which extracts columns of genes from supplementary tables. Genes are given as human symbols even where the study used another organism, and not in the table's order.

Column: nutrients-15-01487.nxml--Label
Caption: betweenness, and 0.3442 of closeness, respectively. The 17 compounds of PF are listed in **Table 1**  Information of 17 bioactive compounds from PF that predicted the 56 overlapped genesC1C2C3C4C5C6C7C8C9C10C11C12C13C14C15C16C17
Genes (10): C3 C9 C12orf57 SUPT20H C7 C6 C4A PLAC8 C5 C2
